Paper: PMC11962033
Gene lists read by software from the paper's tables and supplementary files (Rummagene). Names were converted to human gene symbols, whatever the organism studied; row order is not kept.

Column: Table5.xlsx-Sheet1-Unnamed_3
Genes (13): AEN, EIF4EBP2, FUCA1, HLA-DOA, IFIT3, MX1, MX2, PGAP1, PHF14, SETD4, TXNL1, USP18, ZGLP1
